Paper: PMC9830643
Source: Rummagene, which extracts columns of genes from supplementary tables. Genes are given as human symbols even where the study used another organism, and not in the table's order.

Column: pr2c00532.nxml--protein
Caption: 1, and the sensitivity and specificity were 100 and 100%, respectively (Figure 5D and **Table 3**)  Diagnostic Performances of Upregulated Proteins in PMaC1QBC1QCVWFFGBFGGFGASERPINA3HPHBDHBBHBA1ABI3BPNID1SVEP1APODTNCSSC5DLPAcombined
Genes (15): C1QC, FCN2, FGB, FGA, C1QB, SERPINA3, APOD, KRT2, HBA1, KRT10, VWF, SRGN, FGG, SSC5D, APP

Column: pr2c00532.nxml--protein_name
Genes (18): C1QC, HBD, FGG, ABI3BP, HBB, FGB, APOD, NID1, LPA, TNC, HP, FGA, SVEP1, HBA1, SSC5D, C1QB, SERPINA3, VWF

Column: pr2c00532_si_001.xlsx-Protein_Quant-Gene_name
Caption: pr2c00532_si_001.xlsx
Genes (829): H2BC13, VNN1, PDLIM1, EHD3, JCHAIN, PZP, LTB4R, LCN1, SELP, RTN4, HSPB1, ARHGDIA, SERPING1, IVL, REEP5, ANGPTL6, CTSG, FGL2, TUBB1, LAMC1, DLST, CFHR1, PECAM1, KRT9, HSPA8, HMCN1, ACTN1, TMBIM1, DSC1, EXTL2, CD53, AHSG, NHERF1, H1-0, ALDOB, DCTN2, SERPINA3, GYG1, SAA2, ACY1, TFPI, EIF3D, B2M, MYH2, ATP2A3, NT5E, PARVB, EIF4A1, F2RL3, DPYSL3, HSPA5, MARCHF8, DBH, SLC2A1, KERA, PPBP, HBB, CLINT1, EEF1G, FCGBP, RAB10, ITIH2, CD109, TWF2, ICAM2, PSTPIP2, ACTR1A, F11R, CD99, DSP, SPTAN1, FMOD, VASP, EPB41, NME2, LAT, CD63, CLTC, COL18A1, RUVBL2, PSMB4, MYOM3, PSMB5, TRIP10, GSS, SH3KBP1, ABI1, KRT14, ME1, MARCKS, CXCR4, CAPZB, PSMA3, MVP, PLG, KNG1, LGALS7, PROS1, FLG2, PKHD1L1, GSN, PLEC, SLC16A7, HSPA6, SLC16A3, FYB1, ORM2, ANGPTL2, STK10, SEPTIN7, PLA2G7, ACAN, TPD52L2, FHAD1, F13B, TAGLN2, TLN1, VTN, SUMF2, CD69, CKAP5, H1-5, HPR, RELN, HSPG2, GSR, YWHAG, SEC31A, GLUD2, FH, EIF3A, S100A9, LDHB, AMPD2, NCAM1, PRG4, SERPIND1, CD59, CCDC178, MME, ASAP1, KRT83, SYTL4, APOH, PSMB6, SERPINB1, TUBB, HSP90AA1, DCTN4, EPRS1, ARHGDIB, CPN1, FLNC, PIGR, KRT32, CFL1, HSPA9, HRG, SERPINA5, PTPRZ1, DYNLL2, CAV1, ACLY, ORM1, MUC5B, COLEC11, CD9, KRT85, TAOK1, PPIA, SFTPB, PTGIR, CFP, ACTB, FGB, CD34, GNA14, TPM3, CSRP1, SFTPD, A1BG, GC, TGFB1I1, OGN, GNAI2, KIF2A, ICAM1, TMED9, RPL10, CETP, ANGPTL3, LGALS1, IFITM1, SRI, EFNB1, KRT6A, F8, TMSB4X, SNAP23, OIT3, LEFTY2, APOA4, SPN, CAVIN2, AZGP1, C1QC, SLC2A3, INHBE, ALB, FKBP1A, BST2, APOC4, RAB21, C1QB, TM4SF1, ARF1, SAA4, RAB1B, COPA, PRKDC, THBS3, ATRN, GDI1, PKM, TGFBI, ANXA7, CFH, PFN1, FCN3, VDAC1, SPRR2G, XPNPEP2, FCGR3B, TNXB, HNRNPA2B1, RAB7A, KRTAP2-2, TPI1, CA1, AMBP, FHL1, APOM, MARCO, LCAT, MUC16, ITGA6, GAPDH, CLU, KRT5, AGR3, KCTD12, ACTR2, SPTBN1, MYCT1, ACTN3, CD37, CLDN3, GPRC5C, LTBP1, PSMB3, PKP3, APOC3, P4HB, FCER1G, SRPX, ALDH16A1, CFAP44, TF, FCN2, KRT86, RPL7A, SVEP1, EIF3I, CD44, PFKL, C1QA, HBG1, MRC2, GNPTG, SSB, DES, TXN, GNB2, ANK3, CDC42, FLNA, GPI, ANXA1, APOC2, THBS4, FBLN1, STX7, SERPINH1, YWHAZ, LOC102723407, ITGB1, SFN, SLC4A1, APP, IFI6, STEAP3, GRB2, APCS, LDLR, APOC1, PRDX1, TPM1, UGP2, RPIA, PCYOX1, FN1, GP9, RPL5, INF2, EEF1D, PSMD3, HSPA1B, NCK2, KRT33B, APOB, SERPINA4, HABP2, SDCBP, COL1A2, CCT6A, LIMS1, MAMDC2, CPN2, SRGN, HAPLN1, CCT4, VWF, PSMB2, KRT35, FBP2, DSTN, EIF3B, SERPINA1, F2R, SRC, KRT1, GSTO1, SPRR1A, SMIM1, COL6A2, S100A8, PYGM, ACTBL2, MTTP, VTI1B, SUSD1, IGLL1, CCT7, PSMA2, HLA-A, MYL12A, MAPRE1, LAMB1, KRT4, SERPINC1, HGFAC, LYN, NAP1L1, KRT34, ITGA2, CALR, TCP1, SELENOP, AEBP1, MYH1, ACTN4, HBD, WASF2, SERPINF1, CCT8, POSTN, RPA1, PRPSAP2, YBX1, C1S, PTPRB, KRT75, MFAP5, CAT, MYL4, CTSB, RAB35, COLEC10, KRT33A, RPL8, HEG1, ASAP2, NCKAP1L, MYOC, CCT3, COL12A1, RPS4Y1, ERH, KRTAP4-5, LGALSL, GNAQ, CD82, RPL27A, PTPN6, PLS3, KRTAP1-4, CANX, GLIPR2, LTF, C4A, RAB5B, A2M, KLKB1, MACROH2A1, HMCN2, RPS8, SSC5D, ACTA1, SLAIN2, ARRDC1, FAM151A, RPN1, NPHP4, ABCB4, MYL6, RAP1GAP2, LDHA, GP2, STOM, ANXA11, EEF2, SAA1, H1-2, PRDX2, PSMA7, THBS1, CP, C3, MASP2, ATP2A1, PRDX6, CD84, FGG, FBP1, CILP2, STXBP2, C8G, PSMB8, MYH7, KRT16, PPIB, HNRNPH2, INHBC, TSPAN9, COL3A1, CD151, JAM3, WIPF1, PABPN1, S100A16, ENO1, WDR1, CAST, CDK16, CLTB, CNN2, PF4, GP1BA, DYNC1H1, EMCN, DPP4, PDIA3, SOD2, APOF, APOA5, FASN, PRELP, TSPAN14, APOL1, CAPZA1, AFM, YWHAB, PGK1, ANTXR2, AGO1, RAB8B, TSPAN33, USO1, CES1, PCMT1, KPRP, DCD, VAMP3, SPP2, WDR44, TBXA2R, SEPTIN2, MPIG6B, C16orf54, ATP1A1, RAB14, LAP3, H4C1, APOE, ROCK2, GPX1, SKAP2, IMPDH2, CAVIN1, COL2A1, PFKM, SFPQ, ERMAP, KRT17, PCSK9, AQP1, PODXL, H2AC14, FERMT3, EPS8, TSPAN2, KRT10, RPL32, DSG1, C5, DCTN1, LPA, AKAP12, LCP1, COL1A1, C4B, MSN, CLDN5, CRLF3, SLC44A1, VCL, IDH1, ITGB3, KRT73, ATP5F1A, TNN, PSMA4, HSP90AB1, CFB, C4BPA, BGN, PON1, RAC2, RPL12, FBN1, COL4A1, JUP, F5, VNN2, FGA, IGFALS, PCBP1, BLVRB, RHOA, CORO1C, BLMH, GP1BB, YWHAH, C7, ARPC4, ITIH4, MYL11, RRBP1, PCOLCE, C8B, NID1, VAPA, STX11, VCP, C6, ABI3BP, MASP1, DBNL, RPS9, CAMP, RAB27B, PDCD6IP, PSMA5, CALD1, BPI, C4BPB, EIF3H, MUC2, RAB5C, TTYH3, RAB6B, ARPC2, LCE3D, KTN1, ACTN2, ADGRG6, CD47, CTSL, ACTR3, FBN2, CDSN, BIN2, FCN1, BCAM, F2, KRT39, LAMA2, DHX9, ECE1, APLP1, COL6A3, CLEC3B, PLXNA4, HP, FGFBP2, PTX3, MBL2, CNDP1, ACAP2, COL6A1, CKM, RSU1, PLEK, LMAN2, ITGB2, CNTNAP5, GNA13, SELL, SERPINF2, FCRL5, CCT2, PTPN18, HSP90B1, PDE5A, PSMA6, THBS2, ENO3, F13A1, APOA2, VIM, BASP1, TNC, LGALS3BP, TSPAN32, FTH1, ARPC1B, MMRN1, SLC3A2, SFTPA1, BPIFB1, PRKAR1A, RPSA, CD5L, LRP1, PSMA1, APOA1, SPRR1B, GPD1, RPL18A, YWHAE, LASP1, COPB2, ARHGAP45, ANXA2, KRT82, PGLYRP2, C9, TPM2, COL4A2, RAC1, DYNC1LI2, ASPN, VCAN, GNAZ, PSMB1, CDC5L, CDV3, CLEC1B, CAP1, CORO1A, KRT36, RAB2A, SPTB, GPLD1, TPP2, PXDN, ARPC3, NCKAP1, PRPS1, KRT2, EMILIN1, ITIH1, TFG, ASL, PLTP, ADAMTS13, ZYX, ROCK1, ITIH3, WAS, TREML1, KRTAP13-1, APOD, HGS, UBA52, TYMP, XRCC6, PTPRC, ARHGAP18, HBA1, NHERF2, UXS1, CA2, SEPTIN9, TPM4, TTN, GP5, SLCO2A1, BAIAP2, NUCB1, ITGA2B, KRT3, CCL5, FLOT1, KRTAP10-3, LMNA, CD36, HSD17B4, ANGPTL8, HLA-C, KRT31, MYH4, NONO, KRT78, TTR, TAOK3, PKP1, RAP1B, C8A, ADAM10, CLTA, SEPTIN11, LRRC15, LY6G6F, MST1, C1R, EEF1B2, SOD1, PSME1, TGM3, ANPEP, FBLN2, COMP, RHOG, CTTN, XRCC5, SEPTIN6, MFAP2, PLXNB2, GNB4, CLIC1, AGT, CFI, MYL1, CDH5, MYH9, RBKS, LMNB1, C1QTNF3, HRNR, ACE, MDH1, ADIPOQ, PNP, PRDX4, CYFIP1, CFHR4, PFKP, SH3BGRL, CCT5, RPS3A, TUBB4B, EEF1A1, RASA3, ALDOA, GYS1, PTPRJ, SH3BGRL3, DNPEP, CFHR2, GJA1, NIF3L1, RETN, ANO6, MFGE8, HPX, TGFB1, ANXA5, RAB8A, NAPA, EVL, ILK, BSG, YWHAQ, SEPTIN5, TJP2, KRTAP4-1, ST8SIA4, RAN, P2RX1, SBSN, EHD1, TUBA4A, ADH1B, APMAP, ATP2B4, RPS20, RALB, MPO, COL14A1, DEFA3, TGM2, PLXDC2, TFRC, IDH2, OLFM4, ANGPT1, F11, DPYSL2
